Paper: PMC8363596
Source: Rummagene, which extracts columns of genes from supplementary tables. Genes are given as human symbols even where the study used another organism, and not in the table's order.

Column: main.nxml--TARGET_GENES
Caption: MMP-2GAPDHCHD1VEGFEGFRVEGFRHIF-1
Genes (7): CHD1 EGFR GAPDH KDR MMP2 SETD2 VEGFA
